Paper: PMC6697931
Source: Rummagene, which extracts columns of genes from supplementary tables. Genes are given as human symbols even where the study used another organism, and not in the table's order.

Column: 12859_2019_2958_MOESM1_ESM.tsv--query
Caption: Cancer Center (CCCC)6. For each query, we used Solr VSM to find (up to) **1**  UserStudy queries and (ir)relevant PMID’s. (TSV 1 kb)
Genes (11): HDAC3 SMAD4 ATM NRAS KRAS GNA11 BRCA2 GNAQ AKT3 BRAF FBXW7
